Gene lists read by software from the paper's tables and supplementary files (Rummagene). Names were converted to human gene symbols, whatever the organism studied; row order is not kept.

Genes (63): ABO AGO2 ARL8B C16orf86 CCNL1 CD160 CENPT CLBA1 COA5 CTNNB1 CWF19L2 DCAF16 DNAJB4 DNM2 ECHDC2 EDC4 FAM76B FXR2 GGCX GLYCTK HINFP IFFO2 IVD KCNK5 MAP3K5 MGAT3 NEXN NHERF4 NLRC4 PDCD11 PDCD5 PELI3 PIAS3 PIGS PLA2G4B POLR3C PPM1M PRKD1 PSMB10 PTK2 PXN RANBP10 RMC1 RPL34 RPLP0 SCP2 SENP3 SFXN5 SGCB SH3YL1 SLC16A11 SOX15 SREBF1 SRF SWAP70 SYK TEX14 TIMM29 TSPAN4 UBXN2A UNC50 ZNF785 ZZZ3
Column: mmc29.xlsx-Sheet1-Unnamed_3
Caption: risk for PD. In analyses using blood-based cis-expression quantitative trait loci (cis-eQTL) in eQTLGen50 (**Table S36**)  Table S36. FDR-significant (FDR < 0.05) SMR associations between blood-based gene expression and BCT-NPD pairs with evidence for a putative causal relationship, related to Figure 4 and STAR Methods

Genes (34): ABCB9 AHI1 ARL6IP4 BACH2 BANF1 CD5 DDHD2 EP300 FCRL3 GATAD2A GIGYF1 GNL3 GPR25 INO80E LRRC37A2 MAP1A MAPK3 MAST3 MERTK MPV17L2 MSL2 NSD3 OGFOD2 OS9 PACS1 PPP2R3C PRXL2B RABEP1 RERE TNFSF14 TYMP ZC2HC1A ZMIZ1 ZNF664
Column: mmc30.xlsx-Sheet1-Bonferroni-significant_SMR_associations_between_blood-based_gene_expression_and_specific_BCT-NPD_pairs_related_to_Figure_5_and_STAR_Methods
Caption: pHEIDI > 0.01 with ≥10 SNPs associated with both members of specific BCT-NPD pairs (**Table S39**)  Table S39. Bonferroni-significant SMR associations between blood-based gene expression and specific BCT-NPD pairs, related to Figure 5 and STAR Methods

Genes (39): ABCB9 AHI1 ARL6IP4 BACH2 BANF1 CD5 DDHD2 EP300 FCRL2 FCRL3 GATAD2A GGNBP2 GIGYF1 GNL3 GPR25 INO80E LRRC37A2 MAP1A MAPK3 MAST3 MERTK MPV17L2 MSL2 MYO19 NSD3 OGFOD2 OS9 PACS1 PPP2R3C PRXL2B RABEP1 RERE SCO2 TNFSF14 TYMP ZC2HC1A ZMIZ1 ZNF664 ZNHIT3
Column: mmc30.xlsx-Sheet1-Unnamed_3

Genes (32): ABCB9 AHI1 ARL6IP4 BACH2 BANF1 CD5 DDHD2 EP300 FCRL3 GATAD2A GIGYF1 GNL3 GPR25 INO80E LRRC37A2 MAP1A MAPK3 MAST3 MERTK MPV17L2 MSL2 OGFOD2 OS9 PACS1 PPP2R3C PRXL2B RERE TNFSF14 TYMP ZC2HC1A ZMIZ1 ZNF664
Column: mmc31.xlsx-Sheet1-Unnamed_3
Caption: of these genes (pSMR < 5.37 × 10−7, pHEIDI > 0.01 with ≥10 SNPs; **Table S40**)  Table S40. Bonferroni-significant SMR associations between blood-based DNA methylation and gene expression for genes presented in Table S39, related to Figure 5 and STAR Methods

Genes (35): ABCB9 AHI1 ARL6IP4 BACH2 BANF1 CD5 DDHD2 EP300 FCRL2 FCRL3 GATAD2A GGNBP2 GIGYF1 GNL3 GPR25 INO80E LRRC37A2 MAP1A MAPK3 MAST3 MERTK MPV17L2 MSL2 OGFOD2 OS9 PACS1 PPP2R3C PRXL2B RERE SCO2 TNFSF14 TYMP ZC2HC1A ZMIZ1 ZNF664
Column: mmc31.xlsx-Sheet1-Unnamed_5

Paper: PMC9932996
